Source: Rummagene, which extracts columns of genes from supplementary tables. Genes are given as human symbols even where the study used another organism, and not in the table's order.

Genes (25): ASAH1, CD63, CLTA, CTSA, CTSB, CTSD, CTSH, CTSS, CTSZ, DNASE2, GBA1, GM2A, GNS, HEXB, IGF2R, LAMP1, LAPTM5, LIPA, MAN2B1, NEU1, NPC2, PPT1, PSAP, SLC17A5, TPP1
Column: 41598_2025_15423_MOESM4_ESM.xlsx-Sheet1-Supplementary_Table_4_List_of_the_25_lysosomal_proteins_significantly_altered_by_50_µg_mL_Mitsui-7; 41598_2025_15423_MOESM4_ESM.xlsx-Sheet1-Unnamed_5

Paper: PMC12432259
